Paper: PMC6489004
Gene lists read by software from the paper's tables and supplementary files (Rummagene). Names were converted to human gene symbols, whatever the organism studied; row order is not kept.

Column: etm-17-06-4536.nxml--Gene
Caption: level of the RBPJ gene was significantly correlated with the clinical index of PNH (**Table IV**)  High expression of RBPJ mRNA in comparison with controlsFLGRBPJCUX1MLL2ZNF717MAGEC1MECOMCTBP2SUZ12MUC4TET2UBXN11FLT3
Genes (12): CTBP2, CUX1, FLG, FLT3, MAGEC1, MECOM, MUC4, RBPJ, SUZ12, TET2, UBXN11, ZNF717
